Paper: PMC11541314
Source: Rummagene, which extracts columns of genes from supplementary tables. Genes are given as human symbols even where the study used another organism, and not in the table's order.

Column: 10571_2024_Article_1504.nxml-Table_2-Gene_s
Genes (29): UGT1A7, UGT2B7, CYP2C8, GSTP1, AKR1C3, FAAH, PTGS1, SLC22A7, SLCO1B3, SLCO1B1, CES1, NOS3, ABCC2, SLC22A1, SLCO2B1, CYP2A6, UGT1A6, CYP2C19, CYP2D6, ABCC4, CYP2C9, CYP2E1, CYP2C18, CYP2B6, CYP3A7, UGT1A9, CYP3A5, UGT1A8, SULT1A1

Column: 10571_2024_Article_1504.nxml-Table_3-Gene
Genes (30): CYP2E1, UGT1A10, UGT1A6, CYP3A5, UGT2B7, AKR1C3, ABCC4, CYP2C18, UGT1A9, CYP2D6, SLCO1B3, SLCO2B1, NOS3, CYP3A7, SLC22A1, SULT1A1, CYP2B6, GSTP1, SLC22A7, CYP2C19, PTGS1, SLCO1B1, ABCC2, CYP2A6, UGT1A7, CES1, UGT1A8, CYP2C9, FAAH, CYP2C8

Column: 10571_2024_1504_MOESM1_ESM.docx-0-Gene
Genes (7): SLC22A7, UGT1A10, CYP2C8, UGT1A7, UGT2B7, CYP2B6, CYP2D6
